Paper: PMC10714730
Source: Rummagene, which extracts columns of genes from supplementary tables. Genes are given as human symbols even where the study used another organism, and not in the table's order.

Column: spectrum.02292-23.nxml--Unnamed_0
Caption: when compared with the HCT116 group became more numerous, they were also tabulated in **Table 4**  Autophagy-related genes that increased or decreased in the HCT116 + Fn + Cys group compared with the HCT116 groupUp-regulatedDRAM2DEPP1AMBRA1ATG13ATG2AATG16L2DRAM1ULK1ATG14ULK2NBR1EPG5ATG9AATG7ATG3RUBCNATG12ATG5ELAPOR2Down-regulatedEI24ATG16L1ATG4BSOGA1FYCO1ATG9B
Genes (25): AMBRA1, ATG12, ATG13, ATG14, ATG16L1, ATG16L2, ATG2A, ATG3, ATG4B, ATG5, ATG7, ATG9A, ATG9B, DEPP1, DRAM1, DRAM2, EI24, ELAPOR2, EPG5, FYCO1, MTCL2, NBR1, RUBCN, ULK1, ULK2

Column: spectrum.02292-23.nxml--Gene
Genes (6): ATG16L1, ATG7, DRAM1, GAPDH, MAP1LC3A, NBR1
